Paper: PMC2859041
Gene lists read by software from the paper's tables and supplementary files (Rummagene). Names were converted to human gene symbols, whatever the organism studied; row order is not kept.

Column: v1.xml-Table_1-Gene
Genes (12): VEGFA, NRP1, KDR, MIF, FLT4, CXCL5, CXCR4, CXCL6, FLT1, TGFB1, NRP2, TNFAIP2

Column: v1.xml-Table_2-Gene
Genes (8): NRP2, DLL4, VEGFA, MIF, CXCL5, CXCR4, CXCL6, NRP1
